Paper: PMC10295104
Gene lists read by software from the paper's tables and supplementary files (Rummagene). Names were converted to human gene symbols, whatever the organism studied; row order is not kept.

Column: animals-13-02038.pdf-1-Target_1
Genes (12): CHRND, COX14, MT-ATP6, MT-CO1, MT-CYB, MT-ND2, MT-ND4L, NDUFB7, PDK4, PPARG, RRM2, SLC2A1
